Paper: PMC4604688
Source: Rummagene, which extracts columns of genes from supplementary tables. Genes are given as human symbols even where the study used another organism, and not in the table's order.

Column: emmm0007-1350.nxml--Primers
Caption: before further use. qRT–PCR was performed using commercially available primers for the studied genes (**Table 2**)  Primers used for qRT–PCRPHD1PHD2PHD3β-actinATMATRChk1Chk2p38αDNA-PKXPB
Genes (6): ATM ATR EGLN1 EGLN2 EGLN3 ERCC3
